Paper: PMC12139188
Gene lists read by software from the paper's tables and supplementary files (Rummagene). Names were converted to human gene symbols, whatever the organism studied; row order is not kept.

Column: 12951_2025_3498_MOESM1_ESM.pdf-1-Antibody_Category
Genes (15): IL4, CD4, PTPRC, TIGIT, CD160, FOXP3, CD44, CD69, HAVCR2, IL2RB, LAG3, CTLA4, IL17A, CD8A, SELL
